Paper: PMC12354852 (part 4 of 4)
Source: Rummagene, which extracts columns of genes from supplementary tables. Genes are given as human symbols even where the study used another organism, and not in the table's order.

Column: 41467_2025_62818_MOESM3_ESM.xlsx-Sup_Data_11-Unnamed_6
Genes (1948): ADAMTS9, NUAK2, CERKL, FGFR1, TNFAIP8, CA4, AUNIP, TSPAN8, FAM135B, VLDLR, MYRF, ARMC3, DKK3, HOMER1, TAFA5, PCDHAC2, INSC, PTGER2, SEMA7A, GALNT1, PKP2, TRPV4, PPP1R14C, GNG2, RRM2, LAMA1, GLI2, LTBP3, C5AR1, RNF157, PCDHGB7, BMX, PDE4B, TOMM40L, ZNF43, TOX, GRIP2, FBLN2, HHEX, C17orf78, C3, MAP10, ASGR1, FNBP1, RASSF10, ANXA2R, GOLGA6A, MAJIN, E2F1, MANEAL, ACP5, AQP6, CADPS, DNAAF11, DUOXA2, AKAP19, AXL, BTBD9, C8B, CLEC18B, TRIM15, GLOD5, CA6, PDE3B, PPP2R2C, EPHX3, EPHX2, KRT20, PRKN, PGC, NEK3, SPATC1, MICU1, SLC25A12, KRT15, IGSF6, HS3ST1, ANPEP, RAET1G, H2BC26, GASK1B, DKK1, TNS1, SNCA, LAG3, VANGL2, KBTBD8, ALPG, NAGS, IL1B, WNT9A, NRARP, PWP2, PKDCC, NR0B1, SWAP70, NPW, CHP2, ADRA1B, ALPP, ARHGEF6, NIPAL1, MMD, LGI4, PLPP1, STYK1, SLC6A12, CFAP91, MEP1A, ERCC6L, HUNK, NUBPL, ZNF518B, FFAR4, NR2F2, DPP4, DCHS2, ADARB1, FLRT1, MX2, MAP2, ADAMTS7, DDN, FHL1, TINCR, RAB36, TMEM150B, EFCAB11, LAMB1, LAMA4, FCRL5, RORA, SPACA6, GLA, FABP2, GJA1, FA2H, ALOX15, MYEF2, DDC, CAPG, LRRN1, MB21D2, ST3GAL4, CCL24, SERPINE3, SPTBN2, ST8SIA6, LPXN, CTPS1, TBC1D10C, BAIAP2L2, TRMT9B, NKPD1, OSR1, SLC5A6, FN1, FADS2, RNF103-CHMP3, FNDC10, RGS22, FAM181B, ADGRF5, POLR3G, LDLRAD3, ST6GALNAC2, PYGL, SURF6, NAT16, BGN, CEACAM18, AKR1C3, ADAMTS15, SLC30A10, JAK3, PADI2, CGNL1, CPQ, ABCG2, SYTL1, USH2A, PARPBP, CARNS1, ARHGAP22, NSUN7, CNGA4, TTPA, SOX2, TRIP6, PRKG2, CLDND2, CACNA2D4, KRT12, GOLGA6L9, SPC25, POU2AF1, STC1, NPIPA7, CRMP1, REG1A, GRK5, ABHD12B, CALCOCO1, ATP1B2, TMEM59L, POU6F1, GRIN2C, SACK1B, BRME1, BBS4, CORO2B, LAP3, IGSF9, CYP4F8, TGM3, CISH, HOXC4, SACK1A, RNASE1, ENPP1, VAV3, SPIRE1, AXDND1, MATN2, MUC5AC, GSTM4, DAB2, HAPLN3, MANEA, SLC39A4, UHRF1, LPCAT4, GGT1, NHSL1, MYCL, CHST3, NPC1L1, GPR158, GSTA2, SSUH2, PFN2, ABCA7, FIBCD1, KLF7, OXTR, DRD1, GLTPD2, BTG2, TMEM198, LRRC4B, AGMAT, TLCD4, GGH, CSPG4, MAB21L4, PEAK1, MMP1, DCDC2, CARD14, PCDH8, DYSF, CHST8, PLIN1, TTC6, GPD1, APCDD1, NETO2, OLFM4, PPP4R4, PLXND1, SBK1, PRKCQ, ZC3H12D, FGF18, RAD54L, MST1, SYT7, MUC4, NMUR2, SYTL4, ASIC2, MAGI2, HLA-G, SLC26A9, DMRTA1, F10, C20orf202, AQP12B, GATD3, STARD8, PKN1, PLAUR, TLR5, CES2, MACROH2A2, RAPGEFL1, PLAU, ADAMTS10, CRY2, YBX2, GAD1, ANTXR1, ACOT7, MLLT11, PTGIS, PTPRB, EPB41L4A, LBHD1, CDA, SETBP1, PLA2R1, ADGRG7, ABCA3, DDIAS, AOX1, PIEZO2, DIRAS1, P2RY1, UCN3, NCS1, HSPB8, IL18, ITGA10, CTCFL, SLC25A47, CFAP157, TGM2, SLC15A3, CDH17, PRDM8, CNTNAP2, C16orf96, MISP, CALD1, MGAM2, DPEP1, APLP1, DUSP2, OBP2B, CCR9, S1PR3, ARID3A, SHISA4, PLEKHG5, HECTD2, CAPN9, HMGCS2, UTS2, PADI4, MSI1, RGS16, CNTFR, NPAS1, TNC, NLRP12, CCNDBP1, E2F2, SQOR, HNF4A, GLYCTK, SAXO2, TTLL6, CXCL13, GPRC5B, KCNAB1, KBTBD11, CSMD2, AGAP2, FOXI1, SLC5A9, PPP1R16B, KIAA2012, PRODH, ZDBF2, TERT, SLC51B, LDLRAD4, PHOSPHO1, R3HDML, PROSER2, DPYD, KLF2, ADGRG2, GAREM2, RGS5, SLC9A3, LRRC19, TRIM46, ARHGAP44, SLC52A1, AMN, ZNF365, TACSTD2, ALDH1B1, B3GALT4, RHOV, FABP5, UBTD1, PLEKHD1, SPTSSB, XPNPEP2, MLLT3, NPM2, PSCA, ESCO2, LDB2, GLIS2, CCNE1, WFDC13, CXCR3, CMTM3, RYR3, NELL2, PCOLCE2, OTULINL, ZBTB47, TMEM45A, REEP2, MT1E, SLAMF7, ITGA7, ERFE, IHH, HYCC1, ARRB2, AKR1E2, ZDHHC8, SYNGR3, SLC22A3, SMIM3, CDKN2B, DNAAF9, MYOM3, HEPACAM, LMTK1, AQP1, APLF, DRAM1, LIPC, ESRRG, ANO1, CTNNA2, EHHADH, ALPL, IL12A, CPA2, MAPK8IP1, STOM, MAP7D2, CASR, LYL1, NMU, CDKN1C, SMIM24, P3H2, CNGA1, NAV2, GIPC2, NRXN2, HOMER3, DEPP1, BMERB1, VAMP5, PGF, EMB, TMEM117, RECQL4, ZDHHC11B, RBM24, ST6GALNAC4, ANKS4B, UNC13D, CHRDL2, ENPP3, NCAM1, RASGRF2, ERP27, FAM184A, SAMD14, GRAMD1B, NRXN3, SEMA5A, SPTLC3, PRKAR1B, PLAAT2, ESPL1, CSGALNACT1, FOXJ1, TCN1, PSTPIP2, RHOBTB1, ADRA1D, ENTPD1, CD59, SPOCK1, CYP1B1, ADARB2, ZNF467, TSC22D3, ZBTB10, ITGB8, ISLR, DOCK11, NCOA1, CDH16, GUCY2D, LRRC10B, IYD, KLHL34, KCNG1, CCN2, DHRS11, KLHL3, IL7, SH2D2A, SCART1, SLCO3A1, NR4A1, SOBP, MAML2, MCUR1, EPHA8, CDYL2, SNPH, PITPNM3, CPM, DTD1, NKAIN4, PSAPL1, AQP3, ARMCX1, SLC13A2, CLTCL1, NOTCH3, RASL11A, PDSS1, LRRC4, CC2D1A, B4GALNT2, LBP, BCO1, ELF5, CD5, ZNF630, CASP5, ANOS1, VSX1, DACH1, GSTM2, PALM, WNT7B, ZNF367, MEIS1, RIPOR2, CTSV, FCHSD2, PHYHD1, REG3G, ABCC6, FSCN1, TNFRSF25, ABCC4, TNFRSF1B, DAAM2, ZNF71, TMEM106A, CEBPA, STK32B, GCOM1, KPNA7, PROCR, SCUBE2, RHOJ, ANO5, PPM1L, FAM174B, HCK, PNMA6A, MINDY2, C4orf50, SLC15A2, FAM107B, ZNF662, PRODH2, MYO1A, MDFIC, MAB21L3, NT5E, R3HCC1L, CFAP58, TGFB1I1, MT-ND3, SLC2A5, FOLR1, CXCL3, KLHDC8B, KIZ, TMEM225B, ACE, CALB2, GSTA1, ABAT, CYP2B6, FOSB, DNAH6, TMCC3, SHISA2, KIRREL1, IGFL2, CCDC68, CAP2, THBS1, PIWIL2, MME, CMTM1, NSG1, SLC4A7, SLC28A1, COXFA4L3, IGFBP3, RIMBP3, DDX60, RBM11, ATP5MC1, TMEM221, S1PR2, EYA2, MAMDC2, RASL10A, FOXL1, MUC5B, KHK, SYNM, GSTT4, EPHB6, PHGR1, LPL, RAB34, GNG7, ESAM, ZNF433, N4BP3, NBDY, QNG1, HTR3A, PFKM, MFSD2A, PLEKHA7, TRIM29, CYP2S1, KNG1, PXMP2, PRAF2, TM6SF2, PBK, SLC13A3, CACNA1I, PHYHIPL, SULT1C3, GSDME, ACSS3, MOGAT3, TNFRSF10C, PLAGL1, APOBEC3D, C1orf53, ABCC8, GJB6, GNA15, NUDT14, LIX1L, TRIM7, CLIP4, IL37, STK32A, SERPING1, PTPRO, CEP83, C16orf54, CTRB2, PCDHGA10, PNMA2, PRR5L, EML6, SCIN, TMEM252, ADGRG5, GLDC, RENBP, ZNF135, SAA1, FAM124A, HES4, CLGN, MESP1, GALC, MAP1A, ITPKA, LRATD1, H2AC13, SLC6A9, CADM1, UNC5B, KLK13, SOWAHD, SEMA6A, UNC5A, ARSI, PRR5, GINS2, CACNA2D1, SLC2A10, TMEM132A, FRRS1L, CRIP3, TUB, TTYH1, MMP7, C1QTNF12, TM4SF4, SCML4, KCNQ3, MOGAT2, SCGB3A1, FGR, SH2D5, LGALS7, ZNF382, PDE4C, TNFSF12, FAM89A, RBKS, CPS1, PFAS, FCGBP, VWA2, CNDP1, ANKRD29, CRABP2, CYP3A4, CCKAR, PDE2A, VWA5A, SLC26A3, FBXO41, SGPP2, CHST13, PLA1A, SIK1, RAI14, INSL3, OPTC, FRMD3, LRRC31, MORN4, NID1, RGPD5, RASL12, PM20D1, FZD1, C19orf81, FRMD6, GUCY1A1, VSNL1, IL17C, NELL1, LYNX1-SLURP2, QTRT1, HSPA2, TRPS1, GPLD1, BDH1, ARHGAP39, EXOC6, MT-ND1, FCMR, JAM3, APLP2, CILP2, SLC6A19, TRIM36, ENKUR, SPINK4, ADGRF3, SGSH, DSG3, SOX21, GRK1, CYP27A1, TIAM1, SCT, ZNF583, SCN4B, CPE, SPIN4, GBP6, TH, CYP2J2, CREB3L3, H4C12, RNF152, NR6A1, ARHGAP40, PDZRN3, MCM2, CYP46A1, ASAH2, P2RX6, TRIM40, GGT6, TMT1B, ZNF677, TBXT, SLFN11, LGALS1, NEIL1, MTMR11, PMFBP1, WDR77, RAB3IL1, TENM4, HACD4, SPON1, SRPX2, C14orf132, VSIG1, MUC3A, GOLM1, EPHA6, CD302, IRX3, KCNQ2, FBP2, BEST1, MGAM, CDHR5, TRPV6, IL24, VSIR, BTN1A1, C2CD4A, CELF4, C8A, HABP2, STK31, ERICH5, IGFBPL1, NGFR, OXCT2, CELSR1, TRABD2A, ADGRD2, DUSP18, IGFBP5, SLC17A4, LY6H, AKR1C1, ZNF846, EDN1, DNAH7, RBP2, TMEM176B, TBXAS1, SHANK1, ZNF347, PRX, GP2, PLA2G2A, SMAD3, SIGLEC12, PAPSS2, GPR132, CDX2, DHRS3, BNIP5, PRUNE2, EMILIN3, CRACD, FECH, BMP8A, PI16, KYNU, ALDH1L1, ATP10B, WDR86, RUNDC3B, CLEC11A, SNORC, GPA33, NHS, POPDC1, CHST2, APOA1, CPEB3, KCNJ2, PHLDA3, OAF, VGF, KIAA0513, SNN, PLCH2, LHFPL6, DNM1, CCDC107, CDKN2D, DOK3, CDC42EP5, LHX6, PPM1J, SLFN13, STX2, CCDC80, ITGAX, SMTNL1, ANKRD1, LCN12, SLC15A1, MUC6, CHST15, PHLDA1, EIF3C, CCDC81, CDKN2C, SPINT1, WNT10B, SYNPO, RLBP1, CA2, NBPF10, STOX1, NFAM1, CA7, FSTL1, FAT4, PTPN7, THEMIS2, HEPH, GLYATL1, ZBTB8A, SLC39A5, NPL, IL3RA, SEMA4C, SULT4A1, CDC42EP3, AKAP13, FMNL3, BEAN1, CAPN6, ACOT11, KLHL38, NACAD, CCDC18, NHERF4, TTLL10, TMEM177, TRIM54, A4GALT, ADH4, PCDHB15, WNT3, CACNG6, MID2, ANKRD44, ACOX2, ARK2C, ACHE, IFI16, ADORA1, FGF19, ADAM8, CYP4B1, ANXA13, ALCAM, REG4, TMEM231, TTC9, COL22A1, MXRA5, ISX, MROH5, TPST2, SYNE1, GPC3, KRT83, RIPOR3, RNF212, LRRC43, KCNS3, HTR1D, DOCK4, MEP1B, PGM5, TNFSF9, DRD4, WDR4, TP53INP1, PCED1B, NNMT, SCD5, RNF186, WNK4, LIN7A, NQO1, TDRD7, IL2RG, IL11, PHLDB2, SLC36A1, PCK1, HSPA6, CA11, SP6, ZFTA, DIRAS3, HAAO, CD14, CYP2R1, TRO, RNF130, GLIPR2, CD34, WDR17, CHST1, NEK10, LPCAT3, MCM10, HHIPL1, GPR68, HNF4G, GPC4, HDAC9, VNN2, TBX10, FGD3, DIP2C, ACKR3, B3GNT8, ACER2, LANCL3, MUCL3, PLA2G4B, SLC2A4, DDB2, SUSD3, OBSL1, LMO2, TRIM22, PPP1R14D, GCKR, FLVCR2, ARNT2, LPAR5, NEB, NFATC4, S1PR1, KIAA1755, CLIC4, ZNF558, SLC22A11, FADS1, PEG10, CYP4F12, CDX1, SLC16A7, KIAA1549L, TRPM6, F5, BRCA1, CDC6, MOB3B, ADAT2, P4HA1, PEPD, DBN1, TFAP2C, LMNTD2, ZNF844, MYEOV, ROBO3, TSHZ2, MILR1, C3orf52, SLC46A1, SLC7A2, SLC22A31, AMOTL1, ZNF559, KLHL2, HOMER2, ODC1, ADAM23, SYBU, SCG5, FGF9, ZNF175, IFI44, FADS6, SSH1, B3GAT1, ZNF569, GALNT4, SLC43A3, ARHGAP32, CCND2, REC8, ALPI, LBH, ASPRV1, MYH4, SH3PXD2B, CPT1C, ZNF568, MPZ, CCL15, MESP2, GDPD2, TMEM52, RAMP1, TBX6, SULT1A4, SOX7, LCK, AIRE, TBC1D3G, KRT14, ALOX15B, ATP8B2, MS4A10, ZNF570, CA8, WIPF3, ADAMTS1, ABCB1, HOXA3, ZC2HC1A, IMMP2L, RNF144A, FRY, MYO7B, LRMDA, DIO1, SRGAP1, VRTN, TMEM74B, TCF23, ARHGAP19, FER1L6, ADAM19, BOLA2B, NOS2, EIF5A2, PARP15, MALL, LGI2, CTLA4, SEMA3D, FABP1, GRK3, RAB7B, ZBP1, NALF1, CABP1, IFFO2, PRSS2, PODXL, PLAC9, NDST1, C2orf72, SLC7A9, ANGPTL2, PAG1, TMEM270, MYO3A, ASPA, EFHD1, JPH2, DENND1A, CSF3R, NGEF, ZSWIM5, KALRN, PLCB2, IL22RA1, NR1H4, WWOX, PRSS1, ADISSP, ATAD3C, APOBEC3G, DIRAS2, FAM20C, PLCB1, MUC20, ABCC2, SIRPB1, FAM149A, IRX2, FYB2, MYO7A, CLUL1, PPP2R5B, VSIG10, IRF8, SERPINE2, C10orf105, TSPAN4, ISG20, SLIT3, LRAT, CLDN10, JAML, ZDHHC23, ABCG8, DUOXA1, PCDH19, FOXO6, ICAM1, PODXL2, CD151, CGREF1, PPP2R2B, KCNA10, NME1, ANKRD13B, BTNL9, NLRP6, QRFPR, SMAD9, NOSTRIN, SNRPF, RAB27A, GRAMD2A, OXER1, SNX10, HK1, ARHGAP4, OGDHL, SLC19A3, KCNG3, CEACAM6, FUT9, KCNJ3, MORF4L1, GUCY2C, SULT1C2, PRSS33, IGSF9B, CIDEC, CXCL2, SLC8A1, GPR20, SLC5A3, ZNF462, SSC4D, STEAP4, PCSK1N, SAA2, CATSPERQ, COL9A3, WHRN, EFNA2, TGFBR1, ST3GAL5, IFIT1, MCTP1, CFAP46, UPK2, CD6, MITF, PDGFC, SLC6A7, TCF4, PNLIPRP2, TLDC2, BCAS1, SYN2, ZSCAN18, LYPD2, ZNF771, URB1, DNAJC12, MYRFL, UGT2A3, APOE, LGALS4, OTC, SSC5D, SERPINB5, SNCAIP, TGFB3, TOP6BL, EPHA10, TM4SF20, SMPDL3B, GDA, LRRC66, SCARF2, MBOAT2, LPIN3, DNAH2, GPR137B, RGS10, RHOQ, CCDC198, MT1G, KLHL30, PRELP, MAFB, ITGA1, DLG5, HBEGF, TRIP13, PHETA2, CACNA2D3, RDH5, KRT16, KRT86, WHAMM, ANKRD13D, INPP5F, COX6B2, FAM90A1, PPP1R36, TDRD5, SELENOM, PIK3R5, ADH6, CAMK1D, APOL4, H4C16, FCAMR, PTPRZ1, MYH10, DNAH12, PKLR, KLK4, IFT46, SARDH, SAMHD1, EPSTI1, RASSF9, MYBL2, MICAL1, RPGR, KRT81, GJC2, STPG3, DNAJB13, ACY3, ENTREP1, SH2D3C, SNRPN, ATF3, CFAP44, MEF2C, PHETA1, PKIB, SLC26A1, NEK5, STRA6, MOCS1, PHF21A, CERCAM, CABYR, CIROZ, PCDHGB5, SCML2, GJC1, COLGALT2, SLC5A5, TIMELESS, UPK1B, ZMIZ1, IGF2BP3, DZANK1, LOXL2, MMRN1, APOBEC1, SH2D6, CCN5, HGFAC, INTS13, AFAP1L2, MAP9, ANGPT4, GLP1R, SLC7A5, DUSP15, POU2AF3, PADI3, XRCC2, SYT11, SLC29A1, LHFPL1, TIPE1, TSPAN7, TLL2, RFLNA, CPNE7, ARHGAP28, BARX2, CYP4X1, REV3L, CAMK1, LY75, CEP15, MEDAG, DLL4, C4BPB, TINAG, PACRG, TLX1, EIF4E3, FRMD1, TMCC2, IL10RA, BTBD3, SV2C, ALDH1L2, STAB2, TRHDE, CLU, LMOD1, LRRC20, HYDIN, SGMS1, PIGR, XK, MUC21, THSD4, CDHR2, LTK, DOC2B, MRGPRF, VSTM2L, CCDC196, WFDC9, SMTNL2, KAZN, DKK4, HSPA4L, CHST5, LIMD2, MUC12, ACTL8, SPOCD1, SUSD4, SLC41A1, PDGFRB, PTPRU, MT1A, ABLIM2, MT-ND2, KCNJ11, AGXT, FAM169A, MRO, FAR2, PAQR5, ZMYND15, NIN, NTN5, CLCN5, SPECC1, ALPK3, PARVB, TMEM132E, PGAP1, SNAI1, SLC19A1, OASL, TRIM31, LMO1, CYB5R2, TMSB4X, CIMIP2C, PTPRJ, SULT2B1, SMPD3, AQP12A, DUOX2, SAXO4, SLC9C1, MAPK15, ZBTB46, LRP2, PIWIL4, ESYT3, NAGPA, AQP2, NBEA, ANKRD40CL, SALL2, NPNT, PPP1R3F, TRPV3, OSCAR, TMEM170B, NAP1L5, GPHN, SLC6A4, C16orf89, PPP1R3G, GOLGA6B, CHST11, PADI1, PDZK1, RTKN2, TGFB1, ABTB2, GAL, STS, ZNF699, BTNL3, NUDT19, CLDN9, POMC, MYB, TMEM92, GNB5, APOC3, TLN2, FBLN7, KCNJ5, MCM5, NKD1, HPGD, TMEM179B, MSLN, SLC26A11, TSPAN2, ANTXR2, GCHFR, ANKRD65, CAV1, MT-CO3, GABARAPL1, STARD5, SEC14L6, AMACR, MEST, SERPINA5, CDH22, MTTP, JMY, ZNF22, KHDRBS3, SLC16A1, CYP11A1, GABRA4, TLCD5, PTPRG, CIP2A, SPAG16, IFITM10, PDE11A, INA, CCK, DQX1, GPR155, AK8, TPBG, VIM, GOLT1A, NMB, PHACTR1, PCDHGB3, PLA2G4F, ZBED3, KRT80, SIX1, GDNF, NLRP1, SLCO2B1, MAP1B, PTGER4, RAI2, FAM78B, ZCCHC24, SDC3, MTMR8, C2CD4C, C1QBP, IL10, PIK3C2G, ENPP5, PROS1, CEP112, LAMB3, PYGM, SMIM32, TSKU, SH3TC2, EML1, HSD17B2, TSPOAP1, CDCA3, MT-CYB, GABRP, XRCC4, DACT2, PTPRR, MALRD1, CIB1, FAXDC2, KCNJ10, SIX4, RGMA, GULP1, RCOR2, NEURL2, TLR2, SDK1, PUS1, ZNF829, GPX8, PANX2, CD109, BMF, CXCL5, DMD, GLIS3, GPSM3, GFOD1, EHD4, GPR87, PLA2G4E, DPYSL3, MTCL1, WIPF1, NCOA7, KLK11, MAP7D3, IGFBP1, METAP1D, GPR78, NIBAN1, EHD2, B3GALT5, TNFRSF11B, CNIH2, COL7A1, RASSF7, AUTS2, JAKMIP3, IL17REL, ABHD8, CMAS, PRKAA2, TFR2, ATF7IP2, MUC13, ETS1, DHRS9, ANGPTL4, ZNF429, DUSP8, RND1, STRC, ARHGDIB, CA13, HR, FAM86B1, GREB1L, CDC45, GSN, GPR37, KRTAP10-4, AADAC, PCSK5, KICS2, NPIPB15, SLC7A4, GRIP1, GRM6, SMOC2, CLMB, CD1D, LRRC32, KCND3, PAX9, HSDL2, FOXA2, SPTBN5, KCNK10, TMEM151A, DHFR, PDK3, ANO2, GJA3, S100A3, HPDL, SIAH3, CRB2, RRAD, PGCKA1, PSD2, AQP10, DUSP4, SMIM31, FGFR2, PEBP1, LRRTM1, PDE6B, PCP4L1, CFI, L1CAM, ZNF532, NTN4, SLC3A1, GBP4, IDI1, MAD2L1, VDR, TP53AIP1, EEF1A2, KCP, GUCY1A2, PC, EXOC3L2, TJP1, ALDH5A1, MAF, HSD3B2, LINGO1, CADPS2, NBPF4, IRAK3, CBX2, LRRC75A, ELFN2, MCUB, SRGAP2B, DCP1B, CABP4, BTNL8, REEP3, GPC1, PLEKHB1, ARHGEF4, SESN3, RASA4, FOXC2, CLDN18, SCRN1, EGR3, FYB1, NDN, AKR1C2, CCDC33, SELPLG, FTCDNL1, LOC102724594, FYN, GOLGA6L10, CEP85L, ARHGAP30, VAV1, LEF1, MUC17, CFD, NTN1, SPON2, IKZF2, UGT1A8, ZNF682, CLRN3, IGF1R, UNC5CL, ADRA2B, NTRK2, GBA3, FER1L5, SH3TC1, KRT18, ITPRIP, RDX, TTR, PNLIPRP1, NRCAM, FHOD3, FAM43A, PCP4, HTRA1, AHNAK2, OSBPL1A, POLQ, HEY1, SMKR1, SIPA1, IGFBP6, ZNF423, A1CF, C2CD4D, CASP1, CST1, NNAT, FAM131B, TSPAN12, MYORG, NUCB2, ATP8A1, MYH16, CBLN1, TAF4B, CDC25A, APOB, SLC39A8, ADTRP, ZNF483, HTR2B, PTP4A1, TIMP4, ABCG5, CKLF, AFF2, MCAM, NAAA, ADORA2A, RFC3, EXO1, SNCG, CYBRD1, PLXNC1, TAF6L, SMPX, TCF7L1, TRABD2B, ARSL, COL5A3, SIPA1L2, SLC11A2, FAM167A, CCPG1, PHLDA2, THEM5, GCSAM, FGF3, PKP1, SNX32, GPHRA, SLC35G1, C17orf107, SI, TNS4, CYP2C9, UST, SERPINA4, SLC51A, PTPRM, BMP7, GPX3, PLXDC1, MPP1, TM4SF5, ERICH4, ARRDC4, CRYM, HOXA1, CXCL14, MYC, CAND2, MGAT4A, KCNA2, GCNT1, PGM2L1, CTRB1, VWDE, AMIGO1, NR1I2, SSTR4, KCTD19, INHA, CRIP2, GSDMA, PMEPA1, CD40, WFDC2, REG3A, ACSL6, TFF1, SHROOM4, NRP2, DZIP1L, ARL4D, PWWP2B, H4C5, ICOSLG, AOC1, MMP28, ASCL2, SOX5, MYO15B, TLX2, NKX3-1, CCDC186, KLHDC7A, BCL11B, SYT12, ADRA2A, GAS2, ABLIM1, ACSL1, CEP126, HES2, SYK, KIF25, HPSE, ZNF154, XYLT1, RCN1, C9orf40, FZD8, UMODL1, SULT1B1, S100A9, KIF26A, TNNC2, PLCL2, H4C8, UGT1A10, SLC35E4, TK2, REG1B, SERPINA3, PLCG2, CABCOCO1, FILIP1L, LEMD1, ENDOD1, CHST10, RASGEF1A, SLC9B2, FGD5, SLC6A3, ZDHHC14, AVPR1A, POU2AF2, CYP4F2, SLC5A1, SLC6A20, SPATA25, SEMA3A, NCR3LG1, C3orf80, PIR, CHAC1

Column: 41467_2025_62818_MOESM3_ESM.xlsx-Sub_Data_12-Unnamed_39
Genes (18): LCORL, CRY2, FAM222A, SPTLC3, ABLIM2, DENND10, SH3BP5, DKK2, SDK1, AKAP7, FAM193B, MVK, ATP9A, COL15A1, SLC5A1, DTX4, CHST12, CABLES2
